Paper: PMC11071523 (part 2 of 2)
Source: Rummagene, which extracts columns of genes from supplementary tables. Genes are given as human symbols even where the study used another organism, and not in the table's order.

Column: media-2.xlsx-T_Mass_versus_T_SVZ-gene
Genes (460): ABCC3 ACTG1 ADAMTS6 ADGRV1 AGBL1 AHCYL1 AHCYL2 AK5 AKAP6 ANK2 APOC1 APOE APOLD1 AQP4 ARHGAP21 ARL17B ARPC2 ATP10B ATP2B4 ATP5F1D ATP6V1G1 ATP8A1 AVEN AVIL B4GALNT1 BCAS1 BEX1 BEX3 BMAL2 BMP5 BRINP3 BTF3 BZW1 C10orf90 C11orf96 C12orf57 C19orf53 C1QA C1QB C2CD5 C8orf33 CADM2 CALD1 CALM1 CALN1 CAND1 CC2D2A CCDC80 CCL4L2 CCND1 CCND2 CCT2 CD63 CD74 CDH19 CDH8 CDK18 CDK19 CDK4 CFAP46 CFL1 CHI3L1 CHRM5 CHST9 CKB CLIC5 CLVS1 CMAS CNBD1 CNDP1 CNTNAP2 COL1A1 COL28A1 COL4A5 COX6B1 CPED1 CPT1A CRYAB CTDSP2 CTNNA3 CTSD CTSL DACH1 DBI DCTN2 DEK DGKI DIO2 DLC1 DLG2 DNAI7 DNAJC6 DNAJC8 DOCK10 DOCK5 DPP10 DPYSL5 DRAP1 DSTN DTNA DTX3 DUOX1 EBF1 ECHDC2 EDIL3 EEF1A1 EGFR EID1 EIF1 EIF1AY EIF4G2 EIF5 ELAPOR2 ELMO1 EMP2 ENOX1 ERH ESRRG ETFRF1 ETNK1 EYA2 FABP7 FAM107A FAM107B FAM20C FAT1 FAU FGF14 FGFR2 FMNL2 FREM1 FRMD4B FRMD5 FRS2 GAP43 GFAP GLDN GLI1 GLIS3 GNAS GNG7 GPC6 GPNMB GPX4 GRB10 GRID1 GRIN2A GRN GSTP1 H1-2 H1-4 H2AZ1 HBA1 HBA2 HBB HELB HHIP HINT1 HLA-A HLA-B HLA-DPB1 HLA-DRA HMGB1 HMGN2 HNRNPA1 HNRNPAB HS3ST5 HSBP1 HSP90AB1 HSPA1A HSPA1B ID4 IGF2BP2 IGFBP2 IL1RAPL1 IQCJ-SCHIP1 ITPR2 KCNIP4 KCNMA1 KCNMB4 KLHL32 KRAS KRT10 LANCL1 LDHB LHFPL3 LIFR LINGO1 LMNTD1 LRP2 LRRC7 LUZP2 MAGI2 MAK MAN2A1 MAP1B MAP7 MAPK4 MARCHF9 MARCKS MARS1 MBD6 MDK MDM2 MEOX2 METTL1 MGST1 MOB3B MPRIP MRAS MSI2 MT1E MT3 MTPN MTURN MVB12B MYO1D NAA11 NACA NALF1 NAMPT NAP1L1 NCKAP5 NDRG2 NDUFB10 NDUFS5 NEBL NES NIFK NKAIN2 NLGN4Y NPM1 NRG1 NTM NTRK2 NUCKS1 NUP107 OCIAD2 ODC1 OGFRL1 OS9 OSBPL3 OST4 OTUD7A PA2G4 PAPPA PARD3 PARK7 PCDH11X PCMTD2 PCNT PCSK6 PDE5A PDXDC1 PEG10 PEX5L PHLDA1 PHPT1 PIP4K2A PKP4 PLCL1 PLD1 PLEKHB1 PLEKHH1 PLTP PMEPA1 PODXL POLR2F POLR2J POMP PON2 POSTN PPP1R14B PPP1R16B PPP2R2B PRDX2 PRELID1 PSAP PSMA7 PTCH1 PTGDS PTMA PTMS PTN PTPRD PTPRK PTPRN2 RACK1 RALYL RAN RANBP1 RAP1B RAP1GAP RAPGEF5 RASSF8 RBFOX1 RBM8A RBP1 REV3L RFX4 RGMA RGS6 RIMS2 RNASE1 RNF19A RNF220 RPH3A RPL10A RPL11 RPL13 RPL13A RPL14 RPL15 RPL18A RPL19 RPL21 RPL22L1 RPL23 RPL24 RPL26 RPL27A RPL28 RPL29 RPL3 RPL30 RPL31 RPL32 RPL35A RPL36 RPL5 RPL6 RPL7A RPL8 RPL9 RPLP0 RPLP2 RPS11 RPS12 RPS13 RPS14 RPS15 RPS15A RPS16 RPS18 RPS19 RPS2 RPS23 RPS24 RPS27A RPS29 RPS3 RPS3A RPS4X RPS4Y1 RPS5 RPS7 RPS8 RPSA RSL24D1 RYR2 S100B SAMD12 SCG3 SEC14L5 SEL1L3 SERBP1 SERPINE1 SET SEZ6L SGK1 SH3BGRL3 SH3GL3 SHANK2 SHOC1 SHROOM4 SHTN1 SIK3 SINHCAF SLAIN1 SLC22A15 SLC24A2 SLC24A3 SLC35E3 SLC5A11 SLC5A9 SLCO1A2 SLCO3A1 SMC3 SNED1 SNRPD1 SNRPE SNTG2 SNU13 SOD2 SOX11 SOX2 SOX4 SOX5 SPARC SPARCL1 SPOCK3 SPON1 SPP1 SRP14 SSB SSPN ST18 ST6GALNAC3 STK33 STK38L STMN1 STMN2 STON2 SUMO2 SYNJ2 SYT1 TBC1D12 TBC1D15 TBC1D8 TCEA2 TCEAL9 TEAD1 TENM2 TM7SF3 TMBIM4 TMEFF2 TMEM144 TMEM165 TMSB10 TMSB15A TMTC2 TNR TOMM20 TPI1 TSPAN31 TTLL7 TUBA1A TUBB TUBB2A TUBB2B TUT4 UBA52 UBE2S UGT8 UNC5C UQCRH USP9Y UTY VEGFA VIM VOPP1 VRK2 WWTR1 YBX1 YWHAB ZDHHC20 ZFC3H1 ZFPM2 ZMYND11 ZNF428

Column: media-3.xlsx-N_SVZ_versus_T_Mass-gene
Genes (1125): A2M ABCA1 ABCC3 ABCC4 ABHD5 ABI1 ABLIM3 ABR ACACB ACOT11 ADAM19 ADAM28 ADAM9 ADAMTS17 ADAMTS19 ADAMTS2 ADAMTSL2 ADAP2 ADCY3 ADD3 ADGRB3 ADGRE5 ADGRG1 ADGRL3 ADM ADSS1 AFAP1 AFF3 AFMID AGBL1 AGPAT4 AGPAT5 AHCYL1 AHNAK AHSA1 AK2 AK4 AK5 AKAP6 AKT3 ALAS1 ALDH3A2 ALKBH5 AMPD3 ANAPC16 ANGPTL4 ANK2 ANK3 ANKH ANKRD11 ANKRD12 ANKRD28 ANKRD36C ANKRD37 ANKRD44 ANKS1A ANKS1B ANP32A ANPEP ANTXR2 ANXA1 ANXA2 AOAH AOPEP AP2A2 APAF1 APBA2 APBB1IP APBB2 APMAP APOC1 APOC2 AQP9 ARFGEF3 ARHGAP10 ARHGAP12 ARHGAP17 ARHGAP18 ARHGAP22 ARHGAP24 ARHGAP25 ARHGAP26 ARHGAP6 ARHGEF3 ARHGEF7 ARID3A ARID5B ARL17B ARL4C ARLN ARPC3 ARRDC4 ASPH ASTN2 ATF3 ATF6 ATOSA ATOX1 ATP11A ATP6V0A1 ATP6V1D ATP6V1F ATP8B4 AUH AUTS2 AZI2 AZIN2 B3GNT5 B4GALT4 BABAM2 BACH1 BAG3 BATF3 BCAR3 BCAS2 BCAT1 BCL6 BCL7C BEST1 BHLHE41 BICD1 BIN1 BLNK BNIP3L BRINP2 BRK1 BRWD1 BRWD3 BTAF1 BTD C10orf90 C12orf75 C5AR1 C5orf15 CA8 CACNA1A CACNA1D CACNA2D1 CACNB2 CACNB4 CACYBP CADM1 CADM2 CALCR CALM1 CALN1 CAPZB CAT CBX1 CCDC170 CCDC47 CCL3L3 CCL4 CCL4L2 CCNY CCSER1 CCT4 CCT6A CCT8 CD109 CD163 CD163L1 CD36 CD38 CD44 CD53 CD63 CD69 CD82 CD83 CDC14B CDC42BPA CDH20 CDK11A CDK14 CDK6 CDKN1A CDS1 CDYL2 CEBPG CECR2 CELF2 CEMIP2 CENPP CEP57L1 CGNL1 CHD1 CHD7 CHI3L1 CHMP2B CHMP3 CHORDC1 CHST11 CHST15 CHSY1 CLEC17A CLEC1A CLEC9A CLIP4 CLK1 CLMN CLU CMYA5 CNDP1 CNIH3 CNIH4 CNPY3 CNTNAP2 COLEC12 COQ2 COTL1 COX20 COX4I1 CPA6 CPD CPEB3 CPED1 CPM CPNE8 CPQ CPT1A CR1 CREB5 CRTC3 CRYBG1 CSF3R CSMD1 CTNNA3 CTNND2 CTSD CTSL CTSS CTTNBP2NL CX3CR1 CXADR CXCL8 CXCR4 CYCS CYFIP1 CYP27A1 CYRIA CYTH3 CYTIP DAB2 DACT3 DAPK1 DBI DCAF6 DCC DDIT4 DDX21 DEK DENND11 DENND1A DENND1B DENND3 DENND4A DENND5A DGKB DGKG DGLUCY DHRS9 DIAPH2 DIP2A DIP2B DLC1 DLEU7 DLG2 DLGAP1 DMD DMXL2 DNAAF9 DNAH14 DNAJA1 DNAJA4 DNAJB1 DNAJB4 DNAJB6 DNAJC6 DNM1 DOCK1 DOCK11 DOCK4 DOCK5 DOCK8 DOCK9 DPP6 DPYD DPYSL2 DRAM1 DRC8 DSCAM DSCAML1 DSE DST DTNA DUSP1 DUSP6 DYNC1LI2 DYNC2H1 DYSF EDA EDEM1 EDIL3 EDNRB EEF2K EFNA5 EGFR EGR1 EGR2 EIF4A3 ELK4 ELL2 ELOVL5 EMILIN2 ENO1 ENOX1 ENPP1 EPAS1 ERBB4 ERCC6 ERO1A ESR1 ESYT2 ETS2 ETV6 EVI2A EVL EXOC3 EYA2 F13A1 FAM110B FAM13A FAM149A FAM162A FAM20A FAM222B FAR2 FBXL7 FCGR1A FCGR2A FCGRT FCHO2 FDPS FERMT2 FGD2 FGD4 FGD6 FGF13 FGFR2 FIGN FKBP4 FKBP5 FLNB FLT1 FLVCR2 FMN1 FMNL3 FN1 FNBP1 FNBP1L FOS FOSB FOXN3 FOXP2 FPR1 FPR3 FRMD4B FRMD5 FRRS1 FRY FSCN1 FTL FXR1 FYTTD1 GABARAPL1 GAL3ST4 GALM GALNT13 GALNT2 GAPDH GAREM1 GARNL3 GAS2L3 GAS7 GATM GBE1 GCLC GCNT1 GFAP GFOD1 GGT7 GLDN GLRX GLUL GLYATL1 GNA13 GNAS GNB4 GNG7 GNS GOLGA6L7 GOLGA8B GPAT4 GPBP1 GPD2 GPM6A GPM6B GPN3 GPNMB GPR160 GPR183 GRB2 GRIA2 GRIA4 GRID1 GRIK2 GRN GSN GSTM3 GUCY1A1 GUK1 H2AC25 H2AC6 H2BC11 H2BC18 H2BC4 H3-3B H3-7 HACE1 HAMP HDAC3 HDAC4 HDAC9 HECW2 HEG1 HEXB HIVEP3 HK2 HLA-DQB1 HLA-DRB5 HMGB2 HMGN2 HMOX1 HNRNPA3 HNRNPDL HNRNPU HOMER1 HPRT1 HPS3 HS3ST2 HS3ST4 HS3ST5 HSP90AA1 HSP90AB1 HSPA1A HSPA1B HSPA4 HSPA6 HSPA8 HSPB1 HSPD1 HSPE1 HSPE1-MOB4 HSPH1 HTRA1 IARS1 IER2 IER3 IER5 IFI44L IFITM2 IFITM3 IFNGR1 IFNLR1 IGF2BP3 IGSF11 IGSF21 IKBIP IKZF1 IL17RA IL1R2 IL1RAP IL1RAPL1 IL2RA IL4R IL6ST INPP4A INPP5D INPP5F INSIG1 INSIG2 INSYN2A INTS6L IPCEF1 IQGAP1 IQGAP2 IRAG2 IRAK2 IRF8 IRS2 ITGA4 ITGAL ITGB3BP ITM2B ITPR2 ITSN1 JAK1 JAK3 JAKMIP2 JAML JAZF1 JPT1 JUND KANK1 KANSL1 KAT2B KAZN KBTBD12 KCNAB2 KCNC3 KCND2 KCNE1 KCNIP1 KCNIP4 KCNMA1 KCNMB1 KCNQ3 KCTD8 KDM1B KDM3A KDM4B KDM4C KHDRBS3 KIF1B KIF3B KLF10 KLF2 KLHL32 KLHL6 KSR1 LAMA2 LAMC1 LAMP2 LAMTOR4 LANCL1 LAT2 LDHA LDLRAD3 LDLRAD4 LGALS3 LHFPL2 LHFPL3 LIMA1 LIMCH1 LIMS1 LIPG LMO2 LMTK1 LPAR6 LPCAT2 LRCH1 LRIG1 LRP1B LRP6 LRPAP1 LRRC39 LRRK1 LRRTM3 LRTM3 LSAMP LY86 LYRM4 LYVE1 LYZ MACC1 MACO1 MACROH2A1 MAFB MAGED1 MAGI2 MALT1 MAN2A1 MAP2 MAP3K8 MAP4K3 MAP4K4 MAP7 MAPK13 MAPKAP1 MARCKS MARCO MB21D2 MBOAT1 MCF2L MCF2L2 MCL1 MCTP1 MCU MDFIC MDM2 ME1 ME2 MED12L MEF2C MEGF9 MERTK METTL9 MGLL MGST3 MICOS10 MIDN MIGA1 MIMS1 MIPOL1 MKNK1 MLXIPL MMP16 MMP2 MMRN1 MORC1 MPZL1 MRC1 MRPS21 MS4A4A MS4A4E MS4A6A MS4A7 MSI2 MSN MT2A MTERF1 MTHFD1L MUC22 MXD4 MXI1 MYO10 MYO1D MYO1E MYO1G MYO5A MYOF NAA15 NAA20 NACA NAMPT NAP1L1 NAV1 NAV3 NBPF11 NCAM1 NCAM2 NCEH1 NCK2 NDEL1 NECTIN3 NEDD4L NEIL2 NFATC1 NFATC2 NGLY1 NIBAN1 NKAIN2 NKAIN3 NLGN1 NLN NOL7 NOVA1 NPAS3 NQO2 NRCAM NRP1 NRP2 NRXN1 NRXN3 NT5DC1 NTM NUAK1 NUF2 NUMB NUP58 NXN OGFRL1 OLFML2B OLR1 OPCML OPRM1 OSBPL9 OTUD7A OXR1 OXSR1 P2RX7 P2RY12 P2RY6 P3H2 P4HA1 PADI2 PAG1 PALS1 PANK2 PAPOLG PAPSS2 PAQR5 PARD3B PARP14 PARP9 PARVG PBX1 PBX3 PCDH15 PCDH9 PCLO PCNX2 PCOLCE2 PCSK5 PCSK6 PDE1C PDE3B PDE7B PDE9A PDGFA PDGFB PDK1 PDK3 PDK4 PDPN PEX5L PFKFB3 PFKFB4 PGAM1 PGBD5 PGK1 PIP4K2B PLA2G4A PLA2G7 PLAG1 PLAU PLCB1 PLCL1 PLCXD3 PLEK PLEKHA2 PLEKHA5 PLEKHH1 PLP1 PLPP1 PLPP3 PLS1 PLTP PLXNC1 PLXND1 PMP22 PMS1 POLB POU2F2 PPARD PPM1H PPM1L PPME1 PPP1CB PPP1R15A PPP1R3C PPP1R9A PPP2R2A PPP2R2B PPP6R3 PRAM1 PRDM4 PREX1 PRKCB PRKCD PRKCH PRKD1 PRKD3 PRKG1 PRNP PRUNE2 PSD3 PSMA1 PSMA7 PSMC1 PSMD11 PSMD4 PTCRA PTGES3 PTK2 PTPN13 PTPN14 PTPN22 PTPRB PTPRC PTPRD PTPRE PTPRG PTPRJ PTPRK PTPRM PTPRZ1 PTTG1IP PXK RAB11A RAB12 RAB1A RAB20 RAB31 RAI14 RALA RALGDS RAMP1 RANBP2 RANBP9 RAP2B RAPGEF1 RAPGEF5 RASA3 RASGEF1C RASSF3 RASSF8 RBFOX1 RBKS RBL1 RBM19 RBPJ RCBTB1 RCBTB2 RECK REL REPS2 RFTN1 RGS1 RGS10 RGS16 RGS19 RGS2 RHBDF2 RHOU RIPK2 RLF RNASE1 RNASET2 RNF122 RNF135 RNF220 RNF24 RNMT ROBO1 RORA RPL11 RPL12 RPL13A RPL23A RPL26 RPL28 RPL3 RPL36A RPL5 RPLP0 RPS19 RPS20 RPS28 RPS4X RPS6KA3 RTF2 RTN1 RTN4 RTTN RUBCN RUBCNL RUNX1 RUNX2 RYR1 S100A11 SAFB SAMSN1 SAMTOR SANBR SARS1 SASH1 SAT1 SCIN SDC2 SDC3 SDCCAG8 SDK1 SDS SEC62 SEL1L SELENOP SEMA3C SEPTIN6 SEPTIN9 SERINC5 SERPINB9 SERPINH1 SESTD1 SETBP1 SH3BGRL SH3BP5 SH3D19 SH3KBP1 SH3PXD2A SH3PXD2B SH3RF3 SHISAL2A SHLD2 SHOC1 SHTN1 SIGLEC1 SIPA1L2 SIRPB2 SKAP2 SLAIN1 SLC11A1 SLC15A2 SLC15A4 SLC16A10 SLC16A6 SLC1A3 SLC22A15 SLC24A2 SLC25A19 SLC25A24 SLC25A25 SLC25A29 SLC25A36 SLC25A37 SLC2A3 SLC2A5 SLC31A2 SLC35D1 SLC35F1 SLC36A1 SLC38A6 SLC39A10 SLC39A8 SLC40A1 SLC41A2 SLC44A1 SLC44A2 SLC5A11 SLC60A2 SLC7A1 SLC7A5 SLC7A8 SLCO2B1 SLCO3A1 SLIT2 SMAD3 SMAP2 SMARCA1 SMPDL3A SNAP23 SNTB1 SNTG1 SNX13 SNX24 SNX25 SNX3 SNX6 SOCS6 SORCS1 SORL1 SORT1 SOX5 SOX6 SPAST SPATA13 SPEN SPNS2 SPOCK1 SPOCK3 SPP1 SPTAN1 SPTLC2 SRGAP2 SRGAP2B SRGAP2C SRGN SSBP1 SSR3 ST13 ST18 ST6GAL1 ST6GALNAC3 STAB1 STAMBPL1 STEAP1B STIP1 STK39 STRBP SUMF1 SUPT3H SYNDIG1 SYNE1 SYNJ1 SYNJ2 SYT1 SYT17 SYTL3 TAF1D TANC1 TARS1 TBC1D2 TBC1D22A TBC1D4 TCEA1 TCF12 TDP2 TEC TENM4 TENT4A TENT4B TEX14 TFCP2L1 TFPI TGFBI TGFBR1 TGFBR2 THBS1 TIAM1 TLN2 TLR10 TLR2 TMCC1 TMCO1 TMED8 TMED9 TMEM131L TMEM156 TMEM165 TMEM41B TMEM59 TMIGD3 TMOD1 TMSB10 TMTC2 TNFAIP2 TNFRSF14 TNFRSF1B TNFRSF21 TNRC6C TNS1 TOP2B TPCN1 TPD52 TPI1 TPM4 TPMT TPRG1 TRIM14 TRIM22 TRIM36 TRIM5 TRIM66 TRIT1 TRPC1 TRPS1 TSHZ2 TSHZ3 TSPAN14 TSPO TTLL7 UBA1 UBA2 UBC UBE2E1 UBE2E2 UBE2J1 UBE2O UBXN2B UGP2 UNC5B UNC5C USP37 USP53 USP54 USP6NL USP9Y USPL1 UST UTRN UTY VAMP8 VDAC1 VEGFA VMP1 WARS1 WASF2 WDFY3 WDR45B WLS WNK1 WNT5A XPOT YEATS2 YPEL2 YWHAB ZBTB46 ZCCHC24 ZDHHC20 ZEB2 ZFAND6 ZFHX3 ZFP36L1 ZFPM2 ZFYVE28 ZMAT3 ZNF124 ZNF274 ZNF292 ZNF331 ZNF438 ZNF577 ZNF586 ZNF704 ZNF706 ZNF708 ZNF780B ZNF804A ZNG1A ZNG1B ZNG1E ZNG1F ZNRF2 ZSWIM6

Column: media-3.xlsx-N_SVZ_versus_T_SVZ-gene
Genes (1359): A2M ABCA1 ABCC3 ABCC4 ABCC5 ABCG1 ABHD12 ABHD2 ABHD3 ABHD5 ABHD6 ABI1 ABL1 ABLIM3 ABR ACOT11 ACTB ADAM10 ADAM17 ADAM28 ADAM8 ADAM9 ADAMTS2 ADAMTSL2 ADAP2 ADCY3 ADD3 ADGRE2 ADGRG1 ADM ADSS1 AFAP1 AFF3 AFMID AGAP1 AGBL1 AGBL4 AGFG1 AGPAT4 AGPAT5 AHI1 AHNAK AK2 AK4 AKAP9 AKR1B1 AKT3 ALAS1 ALCAM ALDH3A2 AMPD3 AMZ1 AMZ2 ANAPC5 ANGPTL4 ANK2 ANK3 ANKDD1A ANKH ANKRD11 ANKRD12 ANKRD26 ANKRD36C ANKRD37 ANKRD44 ANKUB1 ANTXR2 ANXA1 ANXA2 AOAH AP1B1 AP2A2 APBA2 APBB1IP APC APIP APLP2 APMAP APOC1 APOLD1 AQP9 ARHGAP10 ARHGAP12 ARHGAP17 ARHGAP18 ARHGAP26 ARHGAP31 ARHGAP32 ARHGAP6 ARHGEF18 ARHGEF3 ARHGEF7 ARID3A ARL15 ARL4C ARL6IP5 ARLN ARMC8 ARPP19 ARSG ASAH1 ASAP1 ASB3 ASPH ASTN1 ASTN2 ATAD2 ATF3 ATF5 ATG16L2 ATG7 ATOSA ATOX1 ATP10D ATP13A3 ATP1B1 ATP1B3 ATP5IF1 ATP6V0A1 ATP6V1D ATP8B1 ATP8B4 AUTS2 AZI2 AZIN2 B3GNT5 B4GALT4 BACH1 BAG3 BATF3 BAZ1A BAZ2B BCAR3 BCAS2 BCAT1 BEST1 BHLHE41 BICD1 BIN1 BIN2 BLNK BLTP3A BMP2K BNIP3 BNIP3L BRD10 BRI3 BRINP2 BRK1 BROX BRWD3 BTAF1 BTD BTG1 BTG2 BZW1 C11orf65 C12orf75 C1QB C1orf162 C5AR1 C5orf15 C6orf89 CA8 CACNA1A CACNA1D CACNB4 CACYBP CADM1 CALCR CAPZB CARMIL1 CAT CBLB CCDC170 CCDC18 CCDC200 CCDC47 CCL2 CCL3 CCL4 CCM2 CCNY CCSER1 CCZ1B CD109 CD163 CD163L1 CD36 CD38 CD4 CD44 CD46 CD53 CD68 CD69 CD81 CDC14B CDK14 CDK6 CDKN1A CDS1 CDYL2 CEBPB CECR2 CEMIP2 CENPP CEP128 CEP135 CEP350 CEP57L1 CEP83 CFL1 CGGBP1 CGNL1 CHD1 CHD7 CHI3L1 CHMP2B CHMP3 CHORDC1 CHST15 CHSY1 CHSY3 CIITA CKAP5 CLDND1 CLEC12A CLEC2B CLEC7A CLEC9A CLIC2 CLIP4 CLK1 CLU CMYA5 CNIH4 CNOT2 CNPY3 CNST CNTLN COL27A1 COLEC12 COMT COX7C CP CPA6 CPD CPEB4 CPED1 CPLANE1 CPM CPNE8 CPPED1 CPQ CPVL CR1 CRADD CREB5 CRTC3 CRYBG1 CSF1R CSGALNACT2 CTNNA3 CTSA CTSC CTSD CTSL CTSS CTTNBP2NL CWF19L2 CX3CR1 CXADR CXCR4 CYB5A CYBRD1 CYCS CYFIP1 CYP27A1 CYSTM1 CYTH3 CYTIP DAAM1 DAB2 DACT3 DAPK1 DCAF6 DCLK2 DDHD1 DDIT4 DDX21 DECR1 DEK DENND11 DENND1A DENND1B DENND3 DENND4A DENND5A DENND6A DGKG DGLUCY DHRS3 DHRS9 DIAPH2 DICER1 DIP2A DIP2B DISP1 DLEU7 DLG2 DLGAP1 DMXL2 DNAAF9 DNAH14 DNAJB1 DNAJB6 DNAJC10 DNAJC9 DOCK1 DOCK11 DOCK3 DOCK4 DOCK5 DOCK8 DOK3 DOK6 DPEP2 DPYD DPYSL2 DRAM1 DRC8 DRG1 DSCAM DSE DSPP DST DTNA DUSP1 DUT DYM DYSF DZIP1L EAF2 ECHDC3 EDDM13 EDEM1 EEF1A1 EEF1B2 EEF2K EGR1 EGR2 EIF1 EIF5B ELF2 ELL2 ELMOD3 ELOVL5 ELP4 EMC10 EMILIN2 ENG ENO1 ENO2 ENO4 ENPP1 EP400 EPAS1 EPS15 ERAP2 ERC2 ERMP1 ERO1A ESR1 ESYT2 ETNK1 ETS2 EVI2A EVL EXOC1 EXOC3 EYA2 EYS EZH2 F13A1 FAM120B FAM13A FAM149A FAM162A FAM20A FAM222B FAR2 FARP1 FAU FBXL13 FBXL20 FBXL5 FCGR1A FCHO2 FCHSD2 FDFT1 FDPS FERMT2 FERRY3 FGD2 FGD4 FGF13 FHAD1 FIG4 FILIP1L FKBP4 FLT1 FLVCR2 FMN1 FMNL3 FN1 FNBP1 FOCAD FOXN3 FOXP1 FOXP2 FPR1 FPR3 FRMD4B FRRS1 FSTL5 FTH1 FTL FUS FXR1 FYB1 GABARAPL1 GABRB2 GADD45B GALC GALM GALNT10 GALNT2 GALNT7 GANC GAPDH GAREM1 GARNL3 GAS2L3 GAS7 GATM GBE1 GBP2 GCLC GCNT1 GEN1 GFAP GFOD1 GGT7 GLCE GLDN GLIPR1 GLIS3 GLRX GLYATL1 GNA13 GNAS GNB4 GNG7 GNLY GNPTAB GNS GOLGA4 GOLGA6L7 GOLGA8A GOLIM4 GPAT4 GPATCH11 GPBP1 GPD2 GPI GPN3 GPNMB GPR155 GPR65 GPSM2 GRAMD4 GRB2 GRID2 GRK3 GRN GSAP GSTK1 GSTM3 GTF2IRD1 GUCY1A1 GUK1 GYS1 H2AC25 H2AC6 H2BC11 H2BC18 H2BC4 H3-3B H3-7 HACE1 HAMP HAUS2 HBA1 HBA2 HBB HDAC3 HDAC4 HDAC9 HDGFL3 HECTD1 HEG1 HERPUD2 HEXB HGSNAT HIBADH HIPK2 HIVEP3 HK2 HLA-DMB HLA-DRA HLA-DRB5 HMGB1 HMGN2 HMGN3 HNMT HNRNPA3 HNRNPDL HNRNPU HOMER1 HS3ST2 HS3ST4 HSDL2 HSP90AA1 HSP90AB1 HSP90B1 HSPA1A HSPA1B HSPA4 HSPA5 HSPA6 HSPA8 HSPB1 HSPD1 HSPE1 HSPE1-MOB4 HSPH1 HTRA1 IARS1 IDH1 IDI1 IER2 IER3 IER5 IFI30 IFI44 IFITM2 IFITM3 IFNGR1 IGF2BP3 IGF2R IL10RA IL15 IL17RA IL18 IL2RA IL6ST IMMP2L INKA2 INPP4A INPP5D INSIG1 INSIG2 INSYN2B IPCEF1 IQGAP1 IQGAP2 IRAG2 IRAK2 IRAK4 IRF1 IRF8 ITFG1 ITGA4 ITGA9 ITGAL ITGAX ITGB3BP ITPR1 ITPR2 ITSN1 JAK3 JAML JAZF1 JDP2 JPT1 JUN JUND KANSL1 KANSL1L KAT2B KBTBD12 KCNAB2 KCNE1 KCNIP1 KCNMB1 KCNQ1 KCNQ3 KDM3A KDM3B KDM4B KDM4C KDM6A KHDRBS3 KIF16B KIF1B KIFC3 KLHDC2 KLHL20 KLHL28 KLHL42 KMO KSR1 KYNU L3MBTL4 LACTB LAIR1 LAMA2 LAMP2 LCORL LCP1 LCP2 LDAH LDHA LDLRAD3 LDLRAD4 LGALS3 LHFPL2 LIMS1 LINGO1 LIPC LIPG LITAF LMO2 LMO4 LONRF1 LPIN2 LRCH1 LRIG1 LRP6 LRPAP1 LRRC39 LRRC4C LRRC7 LRRFIP2 LRRK1 LRRK2 LRTM3 LSAMP LY96 LYZ MACC1 MACO1 MAFB MAGED1 MAN1A1 MAP3K14 MAP3K8 MAP4K4 MAPK10 MAPK14 MAPK8 MARCHF1 MARCKS MBOAT1 MBP MCF2L MCF2L2 MCL1 MCM9 MCTP1 MCU MDFIC MDH1 ME1 ME2 MED12L MED13L MEF2C MEGF9 MERTK METTL15 METTL9 MFSD1 MGAM MGLL MGST3 MICAL2 MICOS10 MICU1 MIMS1 MLXIPL MMRN1 MOB3B MORC1 MPC1 MPHOSPH6 MPHOSPH8 MR1 MRPL20 MRPS21 MS4A14 MS4A4A MS4A4E MS4A6A MS4A7 MSN MT2A MTCP1 MTERF1 MTHFD1L MTX2 MUC22 MVB12B MX2 MXD4 MXI1 MYO10 MYO15B MYO1D MYO1E MYO1F MYO1G MYO5A MYOF NAA20 NAA38 NABP1 NACA NAMPT NAP1L1 NAV1 NAV2 NAV3 NBAS NBDY NCEH1 NCK2 NCKAP5 NCOA3 NDEL1 NDUFA2 NDUFB1 NEDD4L NEK11 NEURL2 NFATC1 NFE2L1 NGLY1 NHLRC3 NIBAN1 NLN NMRK1 NOS1AP NOTCH2 NPAS3 NPC1 NPM1 NR4A1 NR4A3 NRP1 NRP2 NT5C3A NUAK1 NUF2 NUMB NUP214 NUP58 NUPR1 NXN OLFML2B OLR1 OMD OPRM1 OSBPL1A OSBPL6 OSBPL8 OVOL2 OXR1 OXSR1 P2RX7 P2RY12 P2RY6 P4HA1 PABPC4 PADI2 PAG1 PALLD PALS1 PANK2 PAPSS1 PAPSS2 PAQR3 PAQR5 PARP14 PARP4 PBX3 PCED1B PCGF5 PCLO PCNX4 PDE3B PDE4DIP PDE5A PDE6D PDE9A PDGFA PDGFB PDIA6 PDK1 PDK3 PDK4 PDLIM5 PDXDC1 PDZD2 PECAM1 PELI1 PELI2 PES1 PFKFB3 PFKFB4 PFKP PFN1 PGBD5 PGK1 PHACTR4 PHKB PHTF2 PIBF1 PIGB PIK3CB PIK3R5 PILRA PIP4K2A PIP4K2B PKIB PKM PLA2G4A PLAU PLCB1 PLCL1 PLCXD3 PLD3 PLEKHG1 PLPP1 PLS1 PLTP PLXNC1 PLXND1 PMEPA1 PMP22 PPARA PPARD PPIP5K2 PPM1D PPM1L PPP1CB PPP1R10 PPP1R12B PPP1R15A PPP1R3C PPP2R2A PPP3CC PPP6R3 PRELID1 PREX1 PRKACB PRKAG2 PRKCD PRKCH PRKG1 PRNP PRUNE2 PSD3 PSMA1 PSMB9 PSMC1 PSMD4 PSMD7 PSME4 PSTPIP2 PTCHD4 PTCRA PTEN PTGES3 PTK2 PTK2B PTMA PTPN14 PTPN22 PTPRB PTPRE PTPRJ PTPRM PTRH2 PTTG1IP PXK RAB12 RAB1A RAB20 RAB28 RAB31 RAB37 RACGAP1 RACK1 RALA RAMP1 RANBP2 RAP2B RAPGEF1 RAPGEF2 RARRES1 RARS1 RASA3 RASGEF1B RASGEF1C RASSF2 RASSF3 RASSF4 RASSF8 RBL1 RBPJ RCBTB1 RCBTB2 RCSD1 RDX RECK REEP5 REL RELL1 REPS2 RERE RESF1 REV3L RFTN1 RFX2 RFX7 RGCC RGS10 RGS16 RGS19 RHBDF2 RHOBTB3 RHOH RILPL2 RIMKLB RLF RNASE1 RNASET2 RNF135 RNF149 RNF150 RNF169 RNF24 RNH1 RNMT ROBO1 RPA3 RPAIN RPL11 RPL12 RPL13 RPL13A RPL15 RPL18 RPL19 RPL23A RPL24 RPL26 RPL28 RPL3 RPL30 RPL31 RPL32 RPL34 RPL35 RPL36A RPL37 RPL37A RPL5 RPL8 RPL9 RPLP0 RPS14 RPS19 RPS20 RPS21 RPS23 RPS24 RPS27 RPS27A RPS28 RPS3 RPS4X RPS6 RPS6KA3 RPS8 RPS9 RPSA RTF1 RTN1 RTN3 RTN4 RTTN RUBCN RUBCNL RUNX1 S100A11 SAMHD1 SANBR SAR1A SASH1 SAT1 SCD SCLT1 SCMH1 SCP2 SCRG1 SDC2 SDC3 SDK1 SDS SEL1L SEL1L3 SELENOP SELENOS SEM1 SEMA3C SEMA5A SENP5 SEPTIN6 SEPTIN9 SERF2 SERINC5 SERPINB9 SERPINE1 SERPINH1 SESN1 SESTD1 SETBP1 SETDB2 SFMBT2 SGCE SGK1 SGMS1 SH3BP5 SH3D19 SH3KBP1 SH3PXD2A SH3PXD2B SH3RF3 SHISAL2A SHLD2 SHMT1 SHTN1 SIGLEC1 SIL1 SIMC1 SIPA1L2 SIRPB2 SIRT2 SKI SLA SLC11A1 SLC15A2 SLC15A4 SLC16A10 SLC1A5 SLC20A2 SLC22A15 SLC25A19 SLC25A24 SLC25A25 SLC25A36 SLC25A37 SLC2A3 SLC2A5 SLC2A9 SLC36A1 SLC38A6 SLC40A1 SLC41A2 SLC44A1 SLC44A2 SLC46A3 SLC4A8 SLC60A2 SLC7A1 SLC7A5 SLC7A8 SLC9A8 SLCO2B1 SLCO3A1 SLF1 SLIRP SLIT2 SMAD3 SMAP2 SMARCA1 SMARCA2 SMIM3 SMPDL3A SMURF2 SNAP23 SND1 SNF8 SNTB1 SNX13 SNX24 SNX25 SNX6 SOCS6 SORCS1 SORL1 SORT1 SOS1 SOS2 SOX5 SPARCL1 SPAST SPATA1 SPATS2 SPATS2L SPDYE2 SPIDR SPIRE1 SPNS2 SPON1 SPP1 SPTAN1 SPTLC2 SPTLC3 SQSTM1 SRBD1 SREK1 SRGAP1 SRGAP2 SRGAP2B SRGAP2C SRGAP3 SRGN SRSF3 SRSF7 SSPN ST14 ST18 ST6GAL1 ST6GALNAC3 ST8SIA4 STAB1 STAG1 STAMBPL1 STARD13 STAT1 STAT2 STAU2 STEAP1B STIP1 STK39 STPG2 STRADB STRBP STX8 SUFU SULF2 SUMF1 SUMO2 SUPT3H SYNDIG1 SYNE1 SYNE2 SYNJ1 SYT17 SYTL3 TACC3 TAF1D TAL1 TANC1 TANC2 TANGO6 TBC1D12 TBC1D14 TBC1D15 TBC1D2 TBC1D22A TBC1D4 TBC1D8 TBC1D9 TCEA1 TCHP TCOF1 TDP2 TEC TENT4A TENT4B TENT5A TET3 TFCP2 TFCP2L1 TG TGFBI TGFBR1 THBS1 THEMIS2 THRB TIAM1 TIMP1 TIPE3 TJP1 TLN2 TLR10 TLR2 TMCC1 TMCO1 TMCO4 TMED8 TMEM131L TMEM156 TMEM163 TMEM164 TMEM165 TMEM178B TMEM219 TMEM232 TMEM59 TMEM63A TMEM87A TMIGD3 TMLHE TMOD1 TMSB10 TNFRSF11B TNFRSF14 TNFRSF1B TNFRSF21 TNRC6C TNS1 TOP2A TOP2B TPCN1 TPD52 TPI1 TPM4 TPMT TPRG1 TPST1 TPT1 TRA2B TRIM14 TRIM38 TRIT1 TRPC1 TRPM3 TRPS1 TSC22D1 TSC22D3 TSHR TSPAN14 TSPAN4 TSPO TTC19 TTC7A TTN TULP2 TXNIP TYW1B UBA1 UBA2 UBA6 UBC UBE2E1 UBE2E2 UBE2J1 UBE2K UBE2O UBXN2A UEVLD UGP2 UNC13B UNC5B USP37 USP53 USP54 USP6NL USP9Y USPL1 UST UTRN UTY VAMP8 VDAC1 VEGFA VMP1 VOPP1 VPS35 VPS45 VPS4B VPS54 VPS8 VWA8 WARS1 WASF2 WASHC2C WBP1L WDFY3 WDPCP WDR11 WDR12 WDR45B WDR73 WIPF1 WNK1 WNT5A WWP1 XPOT XRRA1 YEATS2 ZBTB35 ZDHHC20 ZEB2 ZFAND6 ZFHX3 ZFP36L1 ZFP36L2 ZFPM2 ZFYVE16 ZFYVE26 ZMAT3 ZNF148 ZNF292 ZNF302 ZNF331 ZNF33A ZNF385D ZNF438 ZNF483 ZNF518A ZNF546 ZNF577 ZNF586 ZNF608 ZNF75D ZNF804A ZNF83 ZNG1A ZNG1B ZNG1E ZNG1F ZNRF2

Column: media-3.xlsx-T_Mass_versus_T_SVZ-gene
Genes (431): ACSL4 ACTB ACTG1 ADAM28 ADAMTS17 ADAMTS19 ADGRB3 ADGRE2 ADGRL3 AK5 AKAP6 ALOX15B AMZ2 ANAPC16 ANGPTL4 ANKRD22 ANKRD36 ANKS1B ANKUB1 ANO4 ANTXR2 ANXA1 AOAH APBA2 APBB2 APOE ARHGAP15 ARHGAP24 ARL17B ARRDC3 ASTN2 ATP1B1 ATP5F1E ATP8A1 ATP8B1 B2M BAG3 BROX C10orf90 C1QA C2CD5 C5AR1 CADM2 CALM1 CCL3L3 CCL4L2 CD109 CD63 CD69 CD81 CDC42BPA CDH20 CELF2 CFL1 CGGBP1 CHI3L1 CHSY3 CIITA CNDP1 COBL COL4A5 COLEC12 COX20 COX4I1 CPVL CSMD1 CST3 CTNNA2 CTNNA3 CTNND2 CTSA CTSD CXCL8 DAAM2 DBI DCC DCLK2 DGKB DIP2C DLC1 DLEU7 DLG1 DLG2 DNAJA1 DNAJA4 DNAJB1 DNAJC6 DOCK1 DPP6 DSCAML1 DSPP DUSP6 DYNLT1 EDIL3 EEF1A1 EEF1B2 EFNA5 EIF1 ENOX1 EPSTI1 ERBB4 ERC2 ERICH1 ERMP1 EXOC6B FAM110B FAM13A FAM13C FAM177B FAU FBXL7 FCGRT FGD4 FGFR2 FILIP1L FOSB FOXP2 FRMD5 FTH1 FTL FYB1 GALNT10 GALNT13 GBP2 GLDN GLIS3 GLYATL1 GPATCH11 GPM6A GPR155 GPR65 GRIA4 GRID1 GRIK2 H2AC6 H2BC18 HAMP HBA2 HBB HLA-C HLA-DPB1 HLA-DQB1 HMGN3 HMOX1 HNRNPDL HS3ST2 HS3ST5 HSP90AA1 HSP90AB1 HSP90B1 HSPA1A HSPA1B HSPA8 HSPB1 HSPD1 HSPE1 HSPH1 IFI44L IGSF21 IL15 IL1B IL1RAPL1 INKA2 INSYN2B IRS2 ITGB5 JAKMIP2 KALRN KANK1 KCND2 KCNH8 KCNIP4 KCNMA1 KCTD8 KIRREL3 KLF12 KLF9 KLHL32 KLHL6 LAP3 LHFPL3 LIMCH1 LINGO1 LPAR6 LRP1B LRP2 LRRC4C LRRK2 LRRTM3 LRRTM4 LSAMP LYVE1 MAGI2 MAK MAP1B MAP7 MARCKS MARCO MCF2L2 MGAM MMP16 MMP24 MPHOSPH6 MRC1 MS4A14 MS4A4A MS4A4E MS4A7 MTSS1 MX1 MYL6 MYO1D NACA NALCN NBDY NCAM1 NCAM2 NCKAP5 NEK11 NFASC NFIB NKAIN2 NKAIN3 NLGN1 NOL7 NOVA1 NPAS3 NPM1 NR4A3 NRCAM NRXN1 NRXN3 NTM NUPR1 NXPH1 OGFRL1 OMG OPCML OPRM1 OTUD7A P4HA1 PABPC4 PADI2 PAPOLG PAPSS2 PAQR3 PARVG PBX1 PCDH15 PCDH9 PCOLCE2 PCSK5 PCSK6 PDE1C PDE5A PDGFB PEX5L PIR PKP4 PLAT PLEK PLP1 PLPP3 PLTP PMP22 PPIA PPP1R9A PPP2R2B PRKAG2 PRMT2 PROCR PRUNE2 PSMB9 PTBP2 PTGES3 PTK2B PTMA PTPN13 PTPN2 PTPRD PTPRG PTPRK PTPRZ1 RAB11A RACK1 RAI14 RAPGEF5 RBFOX1 RCSD1 RDX RGCC RGS1 RGS2 RHOBTB3 RHOH RIPK2 RNF220 ROBO2 RORA RPA3 RPL10A RPL11 RPL13 RPL13A RPL14 RPL15 RPL18 RPL19 RPL21 RPL22 RPL23 RPL24 RPL27A RPL28 RPL29 RPL3 RPL31 RPL32 RPL36 RPL37 RPL37A RPL4 RPL41 RPL6 RPL8 RPL9 RPLP1 RPS11 RPS14 RPS15 RPS16 RPS19 RPS2 RPS20 RPS23 RPS24 RPS27 RPS27A RPS28 RPS3A RPS4X RPS6KA2 RPS6KA3 RPS7 RPS8 RPSA RTN3 RUNX1 SAMSN1 SCIN SCRG1 SEMA3C SERPINE1 SET SGCE SGIP1 SH3GL3 SHOC1 SHROOM4 SHTN1 SIK3 SIPA1L1 SKIC8 SLAIN1 SLC22A15 SLC23A2 SLC24A2 SLC35F1 SLC39A8 SLC5A11 SLC8A1 SLIRP SNTB1 SNTG1 SNX24 SOD2 SORT1 SOX5 SOX6 SPOCK1 SPOCK3 SPON1 SPP1 SPTLC3 SRGAP1 SSBP1 ST13 ST18 STAB1 STAT1 STPG4 SYNJ2 SYTL3 TBC1D14 TBC1D16 TBC1D8 TECR TENM4 TFRC TGFBI THBS1 TIMP1 TJP1 TLR2 TMEFF2 TMEM163 TMEM178B TMSB10 TMSB4X TMTC2 TNFRSF11B TNFSF18 TPRG1 TPT1 TRIM5 TTC7A TTLL7 TULP2 UBC UBXN2B UNC5C USP53 USP54 VCAN VIM WLS ZC3HAV1 ZNF385D ZNF536 ZNF704 ZNF708
